Paper: PMC12772502 (part 2 of 3)
Gene lists read by software from the paper's tables and supplementary files (Rummagene). Names were converted to human gene symbols, whatever the organism studied; row order is not kept.

Column: jcb_202507084_tables1.xlsx-Rab1B_QL_vs_SN-Gene_Name; jcb_202507084_tables1.xlsx-Fig_1C_Rab1B-Gene_Name
Genes (1893): AAAS, AAK1, AAMDC, AARS1, AASDHPPT, AATF, ABCD1, ABCD3, ABCE1, ABCF1, ABCF2, ABCF3, ABHD12, ABLIM1, ABR, ABT1, ACACA, ACACB, ACAP2, ACBD3, ACBD5, ACSL1, ACSL3, ACSL4, ACTB, ACTN4, ACTR2, ADAMTS1, ADD1, ADD2, ADD3, ADNP, ADSS2, AFDN, AFF4, AFG3L2, AGAP1, AGAP3, AGFG1, AGK, AGPAT2, AGTPBP1, AHCY, AHCYL2, AHI1, AHNAK, AHNAK2, AHSA1, AIF1L, AIFM1, AIP, AKAP1, AKAP10, AKAP12, AKAP13, AKAP17A, ALDH18A1, ALDH1L1, ALDH3A2, ALG13, ANK3, ANKHD1, ANKLE2, ANKRD11, ANKRD17, ANKRD26, ANKS1A, ANO10, ANXA1, ANXA2, AP2A1, AP2B1, AP2S1, AP3B1, AP3D1, AP3S1, APBB1, APBB2, APC, APOL2, APOO, APOOL, ARAF, ARCN1, ARF3, ARF4, ARF5, ARF6, ARFGAP1, ARFGAP2, ARFGAP3, ARFGEF2, ARFGEF3, ARFIP1, ARGLU1, ARHGAP1, ARHGAP10, ARHGAP12, ARHGAP19, ARHGAP21, ARHGAP29, ARHGAP35, ARHGDIA, ARHGEF12, ARHGEF40, ARHGEF7, ARID3B, ARL1, ARL10, ARL13B, ARL2, ARL3, ARL6IP4, ARL6IP5, ARMC10, ARMCX1, ARMCX2, ARMCX3, ARPIN, ARRB2, AS3MT, ASCC3, ASF1A, ASNS, ASPM, ATAD3A, ATAD3B, ATG2B, ATG3, ATP13A3, ATP1A1, ATP2A2, ATP2B4, ATP5F1A, ATP5F1B, ATP5F1C, ATP6AP2, ATP6V1A, ATP6V1H, ATPAF1, ATR, ATXN10, ATXN2L, AUP1, AURKA, AURKAIP1, AVL9, AZI2, B3GALT6, BAG2, BAG3, BAG5, BAG6, BAIAP2, BAIAP2L1, BASP1, BAX, BBX, BCAP31, BCL2L11, BCL2L13, BCOR, BCR, BECN1, BICD1, BICD2, BLM, BLTP3A, BLTP3B, BLZF1, BMP2K, BMS1, BNIP3, BNIP3L, BOP1, BPNT1, BRAP, BRD9, BRIP1, BSDC1, BSG, BTAF1, BTF3, BUB1B, BUB3, C11orf98, C17orf75, C19orf53, C1orf198, C1orf35, C2CD2, C2CD2L, C2CD4C, C2CD5, C5orf15, C9orf72, CAAP1, CACTIN, CACYBP, CALCOCO1, CALD1, CALR, CAMSAP1, CANT1, CANX, CAPRIN1, CAPZB, CARMIL1, CASP8, CAST, CAVIN1, CBL, CBX3, CC2D1A, CCDC124, CCDC186, CCDC25, CCDC43, CCDC47, CCDC50, CCDC59, CCDC85C, CCDC88A, CCN1, CCNT1, CCPG1, CCT2, CCT3, CCT4, CCT5, CCT6A, CCT7, CCT8, CD2AP, CD2BP2, CD44, CD99, CDC25C, CDC42, CDC6, CDCA3, CDK1, CDK11B, CDK12, CDK5, CDK5RAP3, CDKAL1, CDV3, CEND1, CENPM, CENPU, CEP170, CEP250, CEP55, CEP78, CEP85, CEP89, CERS2, CFL1, CGGBP1, CHD1, CHD4, CHD6, CHD8, CHM, CHML, CHMP2B, CHMP4B, CHMP7, CHORDC1, CIAPIN1, CIP2A, CISD1, CISD2, CKAP2, CKAP4, CKAP5, CKB, CKS1B, CLASP1, CLASP2, CLCC1, CLEC16A, CLIC1, CLINT1, CLMN, CLPB, CLPTM1L, CLSPN, CLTC, CNBP, CNDP2, CNKSR2, CNN2, CNN3, CNOT1, CNOT11, CNOT12, CNOT3, CNP, COG1, COG2, COG3, COG4, COG6, COPA, COPB1, COPB2, COPG1, COPG2, COPZ1, CORO1B, CORO1C, CORO7, CPD, CPLANE1, CPNE3, CPSF3, CPSF6, CPSF7, CPT1A, CRK, CRKL, CRYBG3, CSDE1, CSE1L, CSNK1E, CSNK1G1, CSNK2A2, CSRP1, CSRP2, CSTA, CSTPP1, CT45A6, CTNNA1, CTNND1, CTPS1, CTR9, CTTN, CUL2, CUL3, CUL4B, CUX1, CWC25, CWF19L2, CYB5B, CYB5R1, CYB5R3, CYFIP1, CYLD, CYP51A1, DAB2IP, DAXX, DBN1, DBNL, DCD, DCTN1, DCTN4, DDRGK1, DDX1, DDX10, DDX17, DDX18, DDX20, DDX21, DDX23, DDX24, DDX27, DDX3X, DDX41, DDX42, DDX46, DDX47, DDX49, DDX5, DDX52, DDX54, DDX56, DDX6, DDX60, DEK, DENND1A, DENND4A, DENND4C, DEPDC1B, DGKE, DHCR7, DHFR, DHRS7, DHRS7B, DHX15, DHX16, DHX29, DHX34, DHX38, DHX40, DIAPH1, DIAPH2, DIAPH3, DIDO1, DIP2B, DIS3, DLG1, DNAAF5, DNAJA1, DNAJA2, DNAJB1, DNAJB12, DNAJB14, DNAJB6, DNAJC1, DNAJC12, DNAJC14, DNAJC16, DNAJC21, DNAJC25, DNAJC7, DNAJC9, DNM1L, DOCK7, DPYSL2, DPYSL3, DPYSL4, DRG1, DRG2, DSG2, DSP, DST, DSTN, DTWD2, DTX3L, DVL1, DVL2, DVL3, DYNC1I2, DYNC2I1, DYNC2I2, EBNA1BP2, ECPAS, EDC3, EDF1, EEF1A1, EEF1B2, EEF1D, EEF1G, EEF2, EEFSEC, EFHD2, EFNB1, EFTUD2, EGFR, EGLN1, EHBP1, EHD1, EHD4, EIF1AX, EIF2A, EIF2AK3, EIF2B4, EIF2S1, EIF2S2, EIF2S3, EIF3A, EIF3B, EIF3CL, EIF3D, EIF3F, EIF3G, EIF3I, EIF4A1, EIF4B, EIF4ENIF1, EIF4G1, EIF4G2, EIF4G3, EIF4H, EIF5, EIF5A, EIF5B, ELAVL1, ELOA, ELOB, ELP1, ELP4, EMC7, EMC8, EMD, EML4, EMSY, ENO1, ENSA, EPB41, EPB41L2, EPB41L3, EPB41L4B, EPB41L5, EPHA2, EPN1, EPN2, EPPK1, EPRS1, EPS15, EPS15L1, EPS8L2, ERAL1, ERBIN, ERC1, ERC2, ERCC3, ERCC4, ERCC5, ERCC6, ERCC6L, ERICH5, ESF1, ESYT1, ESYT2, ETF1, ETFA, ETFB, EVI5, EWSR1, EXD2, EXOC1, EXOC2, EXOC3, EXOC4, EXOC5, EXOSC10, EXOSC9, EZR, FAF2, FAM111A, FAM111B, FAM114A2, FAM13B, FAM161A, FAM177A1, FAM193A, FAM219A, FAM76B, FAM91A1, FANCI, FAR1, FAR2, FARP1, FARSA, FASN, FASTKD4, FAT1, FBL, FEM1B, FEN1, FERMT2, FHIP2A, FHL1, FIS1, FKBP3, FKBP4, FKBP8, FLG2, FLII, FLNA, FLNB, FLNC, FLYWCH2, FMNL2, FMNL3, FMR1, FNBP4, FNDC3A, FRG1, FRMD6, FSAF1, FSCN1, FTSJ3, FUNDC2, FUS, G3BP1, GABPA, GADD45GIP1, GANAB, GAPDH, GAPVD1, GARRE1, GART, GATAD2A, GBF1, GCC1, GCC2, GCFC2, GCN1, GDAP1, GDI2, GEMIN5, GGA1, GGA3, GGCT, GIGYF2, GIPC1, GMPS, GNAS, GNB1, GNL2, GNL3, GNL3L, GOLGA2, GOLGA3, GOLGA4, GOLGA5, GOLGB1, GOLPH3, GORASP2, GOSR1, GPAM, GPAT3, GPAT4, GPATCH2L, GPATCH4, GPATCH8, GPHRB, GPKOW, GPN1, GPRASP2, GPSM1, GPX4, GPX8, GRIPAP1, GRK6, GSDME, GSPT1, GSTO1, GTF2F2, GTF2H1, GTF2H2, GTF2I, GTF3C1, GTF3C4, GTF3C5, GTPBP4, GTPBP6, GUF1, GULP1, H1-0, H1-10, H1-2, H1-3, H1-4, H1-6, H2BC11, H2BC12, HACD3, HADHA, HADHB, HAUS2, HAUS3, HAUS4, HAUS5, HAUS6, HAUS8, HBS1L, HCFC1, HDAC2, HDDC2, HDLBP, HEBP1, HELLS, HELZ, HGS, HIRA, HK1, HK2, HLA-A, HLCS, HLTF, HM13, HMGCS1, HMGN1, HMGN2, HMMR, HMOX2, HNRNPA1, HNRNPA2B1, HNRNPA3, HNRNPC, HNRNPD, HNRNPF, HNRNPH1, HNRNPK, HNRNPM, HNRNPU, HPRT1, HRNR, HSD17B12, HSD17B4, HSDL1, HSP90AA1, HSP90AB1, HSP90B1, HSPA1B, HSPA4, HSPA4L, HSPA5, HSPA6, HSPA8, HSPA9, HSPB1, HSPB8, HSPBP1, HSPD1, HSPE1, HSPH1, HTT, IARS1, IARS2, IBTK, IDH1, IDH3A, IDH3B, IFIT5, IFT74, IGBP1, IGF2BP2, IGF2R, IK, ILF3, IMMT, IMPDH2, INPP5B, INPP5F, INPP5K, IPO5, IPO7, IQCB1, IRAK1, IRS2, IST1, ITGB1, ITPR2, ITSN2, JAK1, JMJD1C, JPH1, JPT1, JPT2, JUP, KARS1, KDM3B, KDM5A, KEAP1, KHDRBS1, KHSRP, KIAA1191, KIDINS220, KIF13B, KIF16B, KIF18A, KIF1C, KIF2A, KIF3A, KIF4A, KIF5B, KIF7, KLC1, KLC2, KNOP1, KNTC1, KPNA2, KPNA3, KPNB1, KRT14, KRT16, KRT17, KRT18, KRT19, KRT4, KRT5, KRT77, KRT78, KRT8, KTN1, LANCL2, LARP1, LARP4, LARS1, LAS1L, LASP1, LATS1, LBR, LDHA, LDHB, LEMD3, LETM1, LIMCH1, LIMD1, LIMS1, LIN54, LLGL1, LMAN1, LMNA, LMNB1, LNPEP, LNPK, LONP2, LPCAT1, LRBA, LRPAP1, LRPPRC, LRRC47, LRRC57, LRRC59, LRRFIP1, LSG1, LSR, LTN1, LTV1, LUC7L2, LUC7L3, LUZP1, LYAR, LYPLA2, LZTFL1, MACF1, MACO1, MAD2L1, MAGED1, MAGED2, MAN1B1, MAOA, MAP1B, MAP3K11, MAP3K21, MAP4, MAP4K3, MAP4K4, MAP4K5, MAP7D3, MAPRE1, MARCHF5, MARCKS, MARCKSL1, MARK2, MAST2, MAT2A, MAVS, MAZ, MB21D2, MBOAT7, MCAM, MCCC1, MCCC2, MCL1, MCM3, MCM4, MCM5, MCTP2, MDH2, MDN1, MEAK7, MED1, MED23, MED26, MED4, MFF, MFN2, MICAL3, MICALL1, MICU1, MICU2, MIEF1, MIEF2, MIGA1, MLX, MOB1B, MOB3A, MOGS, MON2, MPG, MPP1, MPRIP, MPZL1, MRE11, MRPL20, MRPL34, MRPS12, MRTFA, MRTFB, MSH6, MSN, MSTO1, MTARC1, MTARC2, MTCL2, MTDH, MTFR1, MTFR1L, MTFR2, MTHFD2, MTMR1, MTMR6, MTNAP1, MTPAP, MTR, MTX2, MTX3, MUL1, MXRA7, MYBBP1A, MYBL2, MYH10, MYH9, MYL12B, MYL6, MYO10, MYO1E, MYO5A, MYO6, MYO9A, MYO9B, N4BP1, N4BP2, NAA50, NACA, NACC1, NANP, NAP1L1, NAP1L4, NASP, NAT10, NBN, NBR1, NCAPD2, NCAPG, NCAPH, NCK1, NCK2, NCOA7, NCOR1, NDC1, NDE1, NDRG1, NDUFA8, NDUFAF2, NECTIN2, NEK4, NELFA, NELFCD, NELFE, NF1, NF2, NFKBIE, NFRKB, NFXL1, NHERF2, NHP2, NIBAN2, NIFK, NKAP, NKAPD1, NKIRAS2, NKTR, NME1, NME2, NMT1, NOA1, NOB1, NOC3L, NOL10, NOL7, NOLC1, NOM1, NOMO2, NONO, NOP16, NOP53, NOP56, NOP58, NOP9, NOPCHAP1, NOSIP, NOTCH2, NPEPPS, NPHP4, NPLOC4, NPM1, NR3C1, NRBF2, NRDE2, NSA2, NSDHL, NSFL1C, NSRP1, NSUN2, NT5C3A, NTPCR, NUAK1, NUCB2, NUCKS1, NUCLEOLIN, NUDC, NUDT5, NUFIP1, NUFIP2, NUMA1, NUMB, NUMBL, NUP107, NUP133, NUP153, NUP155, NUP214, NUP88, NUP98, NUSAP1, OAT, OCIAD1, OCIAD2, OCLN, OCRL, ODF2, OGT, OPTN, ORC5, OSBPL11, OSBPL2, OSBPL3, OSBPL6, OSBPL7, OSBPL8, OSBPL9, OXA1L, OXR1, P4HB, PA2G4, PABPC1, PABPC4, PACSIN3, PAF1, PAICS, PAIP1, PAK2, PAK4, PALD1, PALLD, PAM16, PAPOLA, PARD3, PARP1, PASK, PBXIP1, PC, PCBP1, PCBP2, PCCA, PCDH7, PCDH9, PCM1, PCMT1, PCNA, PCNP, PCYT1B, PDAP1, PDCD4, PDCD5, PDCD6IP, PDCL, PDCL3, PDIA3, PDIA4, PDIA6, PDK3, PDLIM1, PDLIM3, PDLIM4, PDLIM5, PDLIM7, PDRG1, PDS5A, PDXDC1, PDZD8, PEA15, PEBP1, PELO, PES1, PEX1, PEX11B, PEX13, PEX14, PEX16, PEX19, PEX3, PEX5, PFDN2, PFKM, PFKP, PFN1, PGAM1, PGAM5, PGK1, PGRMC2, PGS1, PHACTR4, PHB1, PHB2, PHF2, PHF6, PHF8, PHGDH, PHLDB1, PHLDB2, PHLDB3, PHTF1, PI4KA, PI4KB, PICALM, PIH1D1, PIK3C2A, PIK3C3, PIK3R4, PIP4K2B, PIP4K2C, PIP5K1A, PKM, PKMYT1, PKN2, PLCB1, PLCD3, PLEC, PLEKHA1, PLEKHA5, PLEKHF2, PLIN3, PLS3, PNO1, PNPLA6, POLA1, POLD1, POLD3, POLE, POLR1E, POLR1F, POLR1G, POLR2A, POLR2B, POLR2H, POLR2M, POR, PPA1, PPFIA1, PPFIBP1, PPIB, PPIG, PPIP5K2, PPM1G, PPME1, PPP1CB, PPP1R37, PPP2R1A, PPP2R2A, PPP2R5D, PPP6R3, PRC1, PRDM10, PRDX2, PRDX3, PRDX4, PRDX5, PRDX6, PREB, PRIM2, PRKAA1, PRKAB1, PRKAR2A, PRKCD, PRKCSH, PRKDC, PRMT1, PRMT7, PRP4K, PRPF19, PRPF38B, PRPF40A, PRR11, PRRC2A, PRRC2B, PRRC2C, PRSS3, PRUNE1, PRXL2A, PSMA1, PSMA5, PSMC2, PSMC3, PSMC4, PSMC5, PSMD1, PSMD12, PSMD2, PSMD3, PSMD4, PSME3, PTBP1, PTK2, PTMA, PTMS, PTPMT1, PTPN1, PTPN11, PTPN13, PTPN14, PTPN2, PTPN23, PTPN3, PUF60, PUS1, PYGB, QRICH1, R3HDM2, RAB10, RAB11B, RAB11FIP1, RAB11FIP2, RAB11FIP5, RAB13, RAB14, RAB18, RAB1A, RAB1B, RAB21, RAB23, RAB27A, RAB29, RAB2B, RAB32, RAB33B, RAB34, RAB35, RAB36, RAB3GAP1, RAB3GAP2, RAB5C, RAB6A, RAB6B, RAB7A, RAB8A, RABEP1, RABGAP1, RABGAP1L, RABGEF1, RABL3, RABL6, RACK1, RAD23B, RAD50, RADX, RAF1, RAI14, RALBP1, RALGAPA1, RALGAPA2, RAN, RANBP1, RANBP2, RANBP3, RANBP6, RANGAP1, RAP1GDS1, RARS1, RASAL2, RASSF2, RASSF8, RBBP4, RBBP6, RBFA, RBM10, RBM25, RBM26, RBM33, RBM39, RBMX, RBMX2, RBSN, RCC2, RCN1, RDH14, RDX, REEP4, REEP5, RELCH, REPS1, RETREG1, RETSAT, REXO4, RFC1, RFC4, RHEB, RHOBTB3, RHOT1, RHOT2, RIC8A, RICTOR, RIMS4, RIOK1, RIPK2, RMDN3, RNASEL, RNF114, RNF20, RNF213, RNF214, ROCK1, ROCK2, RP9, RPAP2, RPAP3, RPGR, RPL10, RPL10A, RPL11, RPL13, RPL13A, RPL14, RPL17, RPL18, RPL19, RPL21, RPL22, RPL23, RPL23A, RPL24, RPL27, RPL27A, RPL28, RPL29, RPL3, RPL31, RPL32, RPL34, RPL35, RPL35A, RPL36, RPL36A, RPL36AL, RPL37, RPL37A, RPL38, RPL4, RPL5, RPL6, RPL7, RPL7A, RPL8, RPLP0, RPLP2, RPN1, RPN2, RPS10, RPS11, RPS12, RPS13, RPS14, RPS15, RPS15A, RPS16, RPS17, RPS18, RPS19BP1, RPS2, RPS20, RPS21, RPS23, RPS24, RPS25, RPS26, RPS27, RPS27L, RPS28, RPS29, RPS3, RPS3A, RPS4X, RPS5, RPS6, RPS6KA1, RPS6KA3, RPS7, RPS8, RPS9, RPSA2, RRBP1, RRM2, RRP1, RRP12, RRP1B, RSBN1, RSBN1L, RTCB, RTF2, RTN1, RTN3, RTN4, RUFY1, RUFY2, RUFY3, RUVBL1, RUVBL2, S100A10, S100A11, S100A8, S100A9, SAAL1, SACK1D, SAMHD1, SAP30BP, SAR1A, SAR1B, SARS1, SART1, SBF1, SBNO1, SCAF1, SCAMP1, SCARF2, SCD, SCD5, SCRIB, SCYL1, SCYL2, SDAD1, SDCBP, SDF4, SEC16A, SEC22B, SEC23B, SEC23IP, SEC24A, SEC24B, SEC61B, SEC62, SEC63, SELENOS, SEPTIN2, SEPTIN7, SEPTIN9, SERBP1, SERPINH1, SET, SETX, SF1, SF3A1, SF3B1, SF3B2, SF3B3, SF3B6, SFPQ, SFSWAP, SGO2, SGPL1, SGTA, SH2D4A, SH3BP4, SH3GL1, SH3GLB2, SH3KBP1, SH3PXD2B, SH3RF1, SHB, SHC1, SHISA2, SHTN1, SIRT2, SKA3, SKP1, SLAIN2, SLC12A2, SLC12A4, SLC12A7, SLC16A1, SLC19A1, SLC1A5, SLC25A1, SLC25A11, SLC25A13, SLC25A19, SLC25A22, SLC25A3, SLC25A46, SLC25A5, SLC27A4, SLC30A1, SLC30A5, SLC30A6, SLC30A9, SLC33A1, SLC38A1, SLC3A2, SLC4A7, SLC6A15, SLC6A8, SLFN11, SLIT2, SLK, SLMAP, SLU7, SLX4, SMAD3, SMAP1, SMAP2, SMARCE1, SMC1A, SMC2, SMC3, SMC4, SMCR8, SMG7, SMIM12, SMNDC1, SNAP23, SNAP29, SNAP47, SNAPC4, SNCA, SND1, SNRNP200, SNRNP70, SNRPD2, SNRPD3, SNRPE, SNW1, SNX1, SNX17, SNX2, SNX29, SNX3, SNX33, SNX4, SNX5, SNX6, SNX9, SOAT1, SON, SP110, SPAG1, SPAG9, SPART, SPCS1, SPCS2, SPDL1, SPECC1, SPICE1, SPIRE1, SPOUT1, SPTAN1, SPTBN1, SPTLC1, SPTY2D1, SQSTM1, SRC, SREK1IP1, SRP54, SRP68, SRP72, SRP9, SRPK2, SRPRA, SRPRB, SRRM1, SRRM2, SRSF1, SRSF4, SSH3, SSR1, SSR4, SSRP1, ST13, STAM2, STAMBP, STAT1, STAT3, STAU1, STBD1, STEAP3, STEEP1, STIM1, STIP1, STK3, STK38, STMN1, STOM, STRAP, STT3B, STUB1, STX17, STX5, STX7, STXBP3, STXBP4, STXBP5, SUB1, SUGP1, SUGT1, SULF2, SURF6, SWAP70, SYAP1, SYDE1, SYNE2, SYNJ2, SYNJ2BP, SYT11, SYTL2, SYTL4, TAB1, TAB2, TACC1, TACC2, TAF1, TAF2, TAF3, TAF6, TAF7, TAF7L, TAGLN, TAGLN2, TANC1, TANC2, TANGO6, TAOK1, TAPT1, TARDBP, TARS1, TAX1BP1, TBC1D10A, TBC1D10B, TBC1D13, TBC1D15, TBC1D17, TBC1D20, TBC1D22A, TBC1D22B, TBC1D23, TBC1D24, TBC1D2B, TBC1D5, TBC1D8, TBC1D9, TBCB, TBCE, TBCEL, TBK1, TBL2, TBL3, TC2N, TCEA1, TCERG1, TCF25, TCHP, TCOF1, TCP1, TDRKH, TDRP, TECR, TEFM, TENM3, TES, TEX2, TEX264, TFAM, TFCP2, TFIP11, TFRC, TGS1, THOC2, TIAM1, TIMM21, TIMM44, TIMM50, TIMMDC1, TIPE1, TIPIN, TIPRL, TJAP1, TJP1, TJP2, TK1, TKT, TLN1, TMA16, TMCC1, TMCC3, TMEM109, TMEM135, TMEM87A, TMF1, TMOD3, TMPO, TMSB10, TMX1, TMX4, TNIP1, TNPO1, TNRC6A, TNRC6B, TOM1L1, TOMM20, TOMM70, TOP1, TOP2B, TOR1AIP1, TOR1AIP2, TOX4, TP53, TP53BP2, TP53I11, TPD52, TPD52L2, TPI1, TPM1, TPM3, TPR, TRABD, TRAF2, TRAFD1, TRAP1, TRAPPC10, TRAPPC8, TRAPPC9, TRIM25, TRIM28, TRIM32, TRIM9, TRIO, TRIOBP, TRIP11, TRIP13, TRIP6, TRIR, TRO, TRRAP, TSC2, TSG101, TTC1, TTC14, TTC28, TTC3, TTC31, TTF1, TTF2, TTK, TUB, TUBA1B, TUBB, TUBB2A, TUBB6, TUBGCP2, TUFM, TULP3, TWF1, TWF2, TXLNA, TXNDC5, TXNDC9, TXNL1, TYK2, TYMS, U2AF1, U2SURP, UACA, UBA1, UBAC1, UBAP2, UBAP2L, UBE2M, UBE2O, UBE2V1, UBE3A, UBL4A, UBN1, UBTF, UBXN4, UBXN6, UFD1, UFL1, UMPS, UNC45A, UPF1, UPF2, UPF3A, UPF3B, URI1, USO1, USP14, USP15, USP28, USP30, USP47, USP5, USP7, USP9X, UTP14A, UTP20, UTP3, UTRN, VAMP3, VAMP7, VANGL1, VANGL2, VAPA, VAPB, VARS1, VAT1, VBP1, VCL, VCP, VCPIP1, VDAC2, VEZF1, VEZT, VIM, VIPAS39, VMA12, VPS13A, VPS13B, VPS13C, VPS13D, VPS33B, VPS45, VPS4A, VPS50, VPS51, VTI1B, WARS1, WASF2, WASHC2C, WBP11, WDFY3, WDR11, WDR41, WDR44, WDR45, WDR48, WDR70, WDR77, WFS1, WHAMM, WIPI2, WNK1, WRNIP1, WWOX, XIAP, XPO1, XRCC5, XRCC6, XRN1, YAP1, YARS1, YEATS2, YEATS4, YIF1A, YKT6, YME1L1, YTHDC2, YTHDF2, YTHDF3, YWHAB, YWHAE, YWHAG, YWHAQ, YWHAZ, ZBED5, ZBTB10, ZC3H11A, ZC3H7A, ZC3HAV1, ZCCHC17, ZDHHC5, ZFP37, ZFP64, ZKSCAN1, ZMYM1, ZNF146, ZNF207, ZNF239, ZNF281, ZNF318, ZNF346, ZNF512, ZNF598, ZNF622, ZNF706, ZNHIT3, ZRANB2, ZYX

Column: jcb_202507084_tables1.xlsx-Rab1B_SN_vs_control-Gene_Name
Genes (1858): AAAS, AAK1, AAMDC, AARS1, AASDHPPT, AATF, ABCD1, ABCD3, ABCE1, ABCF1, ABCF2, ABHD12, ABLIM1, ABR, ABT1, ACACA, ACACB, ACBD3, ACBD5, ACSL1, ACSL3, ACSL4, ACTB, ACTN4, ACTR2, ADAMTS1, ADD1, ADD2, ADD3, ADNP, ADSS2, AFDN, AFF4, AFG3L2, AGAP1, AGAP3, AGFG1, AGK, AGPAT2, AGTPBP1, AHCY, AHCYL2, AHI1, AHNAK, AHNAK2, AHSA1, AIF1L, AIFM1, AIP, AKAP1, AKAP10, AKAP12, AKAP17A, AKAP9, ALDH18A1, ALDH1L1, ALDH3A2, ALG13, ANK3, ANKHD1, ANKLE2, ANKMY2, ANKRD11, ANKRD17, ANKRD26, ANKS1A, ANO10, ANXA1, ANXA2, AP2A1, AP2B1, AP2S1, AP3B1, AP3D1, AP3S1, APBB1, APBB2, APC, APOL2, APOO, APOOL, ARAF, ARCN1, ARF3, ARF5, ARF6, ARFGAP1, ARFGAP2, ARFGAP3, ARFGEF2, ARFIP1, ARGLU1, ARHGAP1, ARHGAP10, ARHGAP19, ARHGAP21, ARHGAP29, ARHGAP35, ARHGAP39, ARHGDIA, ARHGEF12, ARHGEF40, ARHGEF7, ARID3B, ARL1, ARL10, ARL13B, ARL2, ARL3, ARL6IP4, ARL6IP5, ARMC10, ARMCX1, ARMCX2, ARMCX3, ARPIN, ARRB2, ASCC3, ASF1A, ASNS, ASPM, ATAD3A, ATAD3B, ATG2B, ATG3, ATP13A3, ATP1A1, ATP2A2, ATP2B4, ATP5F1A, ATP5F1B, ATP5F1C, ATP6AP2, ATP6V1A, ATP6V1H, ATPAF1, ATR, ATRX, ATXN10, ATXN2L, AUP1, AURKA, AURKAIP1, AVL9, B3GALT6, BAG2, BAG3, BAG5, BAG6, BAIAP2, BAIAP2L1, BASP1, BAX, BBX, BCAP31, BCL2L11, BCL2L13, BCOR, BCR, BICD2, BLM, BLTP3A, BLTP3B, BMP2K, BMS1, BNIP3, BNIP3L, BOP1, BPNT1, BPTF, BRAP, BRD9, BRIP1, BSDC1, BSG, BTAF1, BTF3, BUB1B, BUB3, C11orf98, C17orf75, C19orf53, C1orf198, C1orf35, C2CD2, C2CD2L, C2CD4C, C2CD5, C9orf72, CAAP1, CABIN1, CACTIN, CACYBP, CALD1, CALR, CALU, CAMSAP1, CANX, CAPRIN1, CAPZB, CARMIL1, CASP8, CAST, CAVIN1, CBL, CBX3, CC2D1A, CCDC124, CCDC186, CCDC25, CCDC43, CCDC47, CCDC50, CCDC59, CCDC85C, CCDC88A, CCN1, CCNT1, CCPG1, CCT2, CCT3, CCT4, CCT5, CCT6A, CCT7, CCT8, CD2AP, CD2BP2, CD44, CD99, CDC25C, CDC42, CDC6, CDCA3, CDK1, CDK11B, CDK12, CDK5, CDK5RAP3, CDKAL1, CDV3, CEND1, CENPU, CEP170, CEP250, CEP55, CEP78, CEP85, CEP89, CERS2, CFL1, CGGBP1, CHD1, CHD4, CHD6, CHD8, CHML, CHMP2B, CHMP4B, CHMP7, CHORDC1, CIAPIN1, CIP2A, CISD1, CISD2, CKAP2, CKAP4, CKAP5, CKB, CKS1B, CLASP1, CLASP2, CLCC1, CLIC1, CLINT1, CLMN, CLPB, CLPTM1L, CLSPN, CLTC, CNBP, CNDP2, CNKSR2, CNN2, CNN3, CNOT1, CNOT11, CNOT12, CNOT3, CNP, COPA, COPB1, COPB2, COPG1, COPG2, COPZ1, CORO1B, CORO1C, CORO7, CPD, CPLANE1, CPNE3, CPSF3, CPSF6, CPSF7, CPT1A, CRIPT, CRK, CRKL, CRYBG3, CSDE1, CSE1L, CSNK1E, CSNK1G1, CSNK2A2, CSRP1, CSRP2, CSTA, CSTPP1, CT45A6, CTNNA1, CTNND1, CTPS1, CTR9, CTTN, CUL2, CUL3, CUL4B, CUX1, CWC25, CWF19L2, CYB5B, CYB5R1, CYB5R3, CYFIP1, CYLD, CYP51A1, DAB2IP, DAXX, DBN1, DBNL, DCD, DCTN1, DCTN4, DDRGK1, DDX1, DDX10, DDX17, DDX18, DDX20, DDX21, DDX23, DDX24, DDX27, DDX3X, DDX41, DDX42, DDX46, DDX47, DDX49, DDX5, DDX52, DDX54, DDX56, DDX6, DDX60, DEK, DENND1A, DENND4A, DENND4C, DEPDC1B, DGKE, DHCR7, DHFR, DHRS7, DHRS7B, DHX15, DHX16, DHX29, DHX34, DHX38, DHX40, DIAPH1, DIAPH3, DIDO1, DIP2B, DIS3, DLG1, DNAAF5, DNAJA1, DNAJA2, DNAJB1, DNAJB12, DNAJB6, DNAJC1, DNAJC12, DNAJC14, DNAJC16, DNAJC21, DNAJC25, DNAJC7, DNAJC9, DNM1L, DOCK7, DPYSL2, DPYSL3, DPYSL4, DRG1, DRG2, DSG1, DSG2, DSP, DST, DSTN, DTWD2, DVL1, DVL2, DVL3, DYNC1I2, DYNC2I1, DYNC2I2, EBNA1BP2, ECPAS, EDC3, EDF1, EEF1A1, EEF1B2, EEF1D, EEF1G, EEF2, EEFSEC, EFHD2, EFNB1, EFTUD2, EGFR, EGLN1, EHBP1, EHD1, EHD4, EIF1AX, EIF2A, EIF2AK3, EIF2B4, EIF2S1, EIF2S2, EIF2S3, EIF3A, EIF3B, EIF3CL, EIF3D, EIF3F, EIF3G, EIF3I, EIF4A1, EIF4B, EIF4ENIF1, EIF4G1, EIF4G2, EIF4G3, EIF4H, EIF5, EIF5A, EIF5B, ELAVL1, ELOA, ELOB, ELP1, ELP4, EMC7, EMC8, EMD, EML4, EMSY, ENO1, ENSA, EPB41, EPB41L2, EPB41L3, EPB41L4B, EPB41L5, EPHA2, EPN1, EPN2, EPPK1, EPRS1, EPS15, EPS15L1, EPS8L2, ERAL1, ERBIN, ERC1, ERC2, ERCC3, ERCC4, ERCC5, ERCC6, ERCC6L, ERICH5, ESCO2, ESF1, ESYT1, ESYT2, ETF1, ETFA, ETFB, EWSR1, EXD2, EXOC1, EXOC2, EXOC3, EXOC4, EXOC5, EXOSC10, EXOSC9, EZR, FAF2, FAM111A, FAM111B, FAM114A2, FAM13B, FAM161A, FAM177A1, FAM219A, FAM76B, FAM91A1, FANCI, FAR1, FAR2, FARP1, FARSA, FASN, FASTKD4, FAT1, FBL, FBXO4, FBXO9, FEM1B, FEN1, FERMT2, FHL1, FHOD1, FIS1, FKBP3, FKBP4, FKBP8, FLG2, FLII, FLNA, FLNB, FLNC, FLYWCH2, FMNL2, FMNL3, FMR1, FNBP4, FNDC3A, FRG1, FRMD6, FSAF1, FSCN1, FTSJ3, FUNDC2, FUS, G3BP1, GABPA, GADD45GIP1, GANAB, GAPDH, GAPVD1, GART, GATAD2A, GCC1, GCC2, GCFC2, GCN1, GDAP1, GDI2, GEMIN5, GGA1, GGA3, GGCT, GIGYF2, GIPC1, GMPS, GNAS, GNB1, GNL2, GNL3, GNL3L, GOLGA2, GOLGA3, GOLGA4, GOLGA5, GOLGB1, GOLPH3, GORASP2, GOSR1, GPAM, GPAT3, GPAT4, GPATCH2L, GPATCH4, GPATCH8, GPHRB, GPKOW, GPN1, GPRASP2, GPSM1, GPX4, GPX8, GRIPAP1, GRK2, GRK6, GSDME, GSPT1, GSTO1, GTF2F2, GTF2H1, GTF2H2, GTF2I, GTF3C1, GTF3C4, GTF3C5, GTPBP4, GTPBP6, GUF1, GULP1, H1-0, H1-10, H1-2, H1-3, H1-4, H1-6, H2BC11, H2BC12, HACD3, HADHA, HAUS3, HAUS4, HAUS5, HAUS6, HAUS8, HBS1L, HCFC1, HDAC2, HDDC2, HDLBP, HEBP1, HELLS, HELZ, HGS, HIRA, HK1, HK2, HLA-A, HLCS, HLTF, HM13, HMGCS1, HMGN1, HMGN2, HMMR, HMOX2, HNRNPA1, HNRNPA2B1, HNRNPA3, HNRNPC, HNRNPD, HNRNPF, HNRNPH1, HNRNPK, HNRNPM, HNRNPU, HPRT1, HRNR, HSD17B12, HSD17B4, HSDL1, HSP90AA1, HSP90AB1, HSP90B1, HSPA1B, HSPA4, HSPA4L, HSPA5, HSPA6, HSPA8, HSPA9, HSPB1, HSPB8, HSPBP1, HSPD1, HSPE1, HSPH1, HTT, IARS1, IARS2, IBTK, IDH1, IDH3A, IDH3B, IFIT5, IFT74, IGBP1, IGF2BP2, IGF2R, IK, ILF3, IMMT, IMPDH2, INPP5F, INPP5K, INPPL1, IPO5, IPO7, IQCB1, IRAK1, IRS2, IST1, ISYNA1, ITGB1, ITPR2, ITSN2, JAK1, JMJD1C, JPH1, JPT1, JPT2, JUP, KARS1, KDM3B, KDM5A, KEAP1, KHDRBS1, KHSRP, KIAA1191, KIDINS220, KIF13B, KIF16B, KIF18A, KIF1C, KIF2A, KIF3A, KIF4A, KIF5B, KIF7, KLC1, KLC2, KNOP1, KNTC1, KPNA2, KPNA3, KPNB1, KRIT1, KRT14, KRT16, KRT17, KRT18, KRT19, KRT4, KRT5, KRT77, KRT78, KRT8, KRT80, KTN1, LANCL2, LARP1, LARP4, LARS1, LAS1L, LASP1, LATS1, LBR, LDHA, LDHB, LEMD3, LETM1, LIMCH1, LIMD1, LIMS1, LIN54, LLGL1, LMAN1, LMNA, LMNB1, LNPEP, LNPK, LONP2, LPCAT1, LRBA, LRPAP1, LRPPRC, LRRC40, LRRC47, LRRC57, LRRC59, LRRFIP1, LSG1, LSR, LTV1, LUC7L2, LUC7L3, LUZP1, LYAR, LYPLA2, LZIC, LZTFL1, MACF1, MACO1, MAD2L1, MAGED1, MAGED2, MAN1B1, MAOA, MAOB, MAP1B, MAP3K11, MAP3K21, MAP4, MAP4K3, MAP4K4, MAP7D3, MAPRE1, MARCHF5, MARCKS, MARCKSL1, MARK2, MAST2, MAT2A, MAVS, MAZ, MB21D2, MBOAT7, MCAM, MCCC1, MCCC2, MCL1, MCM3, MCM4, MCM5, MCTP2, MDH2, MDN1, MEAK7, MED1, MED19, MED23, MED26, MED4, MFF, MFN1, MFN2, MICAL3, MICALL1, MICU1, MICU2, MIEF1, MIGA1, MLX, MOB1B, MOB3A, MOGS, MON2, MPG, MPP1, MPRIP, MPZL1, MRE11, MRPL20, MRPL34, MRPS12, MRTFA, MRTFB, MSH6, MSN, MSTO1, MTARC1, MTARC2, MTCL2, MTDH, MTFR1, MTFR1L, MTFR2, MTHFD2, MTMR1, MTMR6, MTNAP1, MTPAP, MTR, MTX2, MTX3, MUL1, MXRA7, MYBBP1A, MYBL2, MYH10, MYH9, MYL12B, MYL6, MYO10, MYO1E, MYO5A, MYO6, MYO9A, MYO9B, N4BP1, N4BP2, NAA50, NACA, NACC1, NAP1L1, NAP1L4, NASP, NAT10, NBN, NBR1, NCAPD2, NCAPG, NCAPH, NCK1, NCK2, NCOA7, NCOR1, NDC1, NDE1, NDRG1, NDUFA8, NDUFAF2, NECTIN2, NEK1, NEK4, NELFA, NELFCD, NELFE, NF1, NF2, NFKBIE, NFRKB, NFXL1, NHERF2, NHP2, NIBAN2, NIFK, NKAP, NKAPD1, NKIRAS2, NKTR, NME1, NME2, NMT1, NOA1, NOB1, NOC3L, NOL10, NOL7, NOLC1, NOM1, NOMO2, NONO, NOP16, NOP53, NOP56, NOP58, NOP9, NOPCHAP1, NOSIP, NOTCH2, NPEPPS, NPHP4, NPLOC4, NPM1, NR3C1, NRBF2, NRDE2, NSA2, NSDHL, NSFL1C, NSRP1, NSUN2, NT5C3A, NTPCR, NUAK1, NUCB2, NUCKS1, NUCLEOLIN, NUDC, NUDT5, NUFIP1, NUFIP2, NUMA1, NUMB, NUMBL, NUP107, NUP133, NUP153, NUP155, NUP214, NUP88, NUP98, NUSAP1, OAT, OCIAD1, OCIAD2, OCLN, OCRL, ODF2, OGT, ORC5, OSBPL11, OSBPL3, OSBPL6, OSBPL7, OSBPL8, OSBPL9, OXA1L, OXR1, P4HB, PA2G4, PABPC1, PABPC4, PACSIN3, PAF1, PAICS, PAIP1, PAK2, PAK4, PALD1, PALLD, PAM16, PAPOLA, PARD3, PARD3B, PARP1, PASK, PBXIP1, PC, PCBP1, PCBP2, PCCA, PCCB, PCDH7, PCDH9, PCM1, PCMT1, PCNA, PCNP, PCYT1B, PDAP1, PDCD4, PDCD5, PDCD6IP, PDCL, PDCL3, PDIA3, PDIA4, PDIA6, PDK3, PDLIM1, PDLIM3, PDLIM4, PDLIM5, PDLIM7, PDRG1, PDS5A, PDXDC1, PDZD8, PEA15, PEBP1, PELO, PES1, PEX1, PEX11B, PEX13, PEX14, PEX16, PEX19, PEX3, PEX5, PFDN2, PFKM, PFKP, PFN1, PGAM1, PGAM5, PGBD3, PGK1, PGRMC2, PGS1, PHACTR4, PHB1, PHB2, PHF2, PHF6, PHF8, PHGDH, PHLDB1, PHLDB2, PHLDB3, PHTF1, PI4KA, PICALM, PIH1D1, PIK3C2A, PIK3R4, PIP4K2B, PIP4K2C, PIP5K1A, PKM, PKMYT1, PKN2, PLCB1, PLCD3, PLEC, PLEKHA1, PLEKHA5, PLEKHF2, PLIN3, PLS3, PNO1, PNPLA6, POLA1, POLD1, POLD3, POLE, POLR1E, POLR1F, POLR1G, POLR2A, POLR2B, POLR2H, POLR2M, POR, PPA1, PPFIA1, PPFIBP1, PPIB, PPIG, PPIP5K2, PPM1G, PPME1, PPP1CB, PPP1R12C, PPP1R2, PPP2R1A, PPP2R2A, PPP2R5D, PPP6R3, PRC1, PRDM10, PRDX2, PRDX3, PRDX4, PRDX5, PRDX6, PREB, PRIM2, PRKAA1, PRKAB1, PRKAR2A, PRKCD, PRKCSH, PRKDC, PRMT1, PRMT7, PRP4K, PRPF19, PRPF38B, PRPF40A, PRR11, PRRC2A, PRRC2B, PRRC2C, PRSS3, PRUNE1, PRXL2A, PSMA1, PSMA5, PSMC2, PSMC3, PSMC4, PSMC5, PSMD1, PSMD12, PSMD2, PSMD3, PSMD4, PSME3, PTBP1, PTK2, PTMA, PTMS, PTPMT1, PTPN1, PTPN11, PTPN13, PTPN14, PTPN2, PTPN23, PTPN3, PUF60, PUS1, PYGB, QRICH1, R3HDM2, RAB10, RAB11B, RAB11FIP1, RAB11FIP2, RAB11FIP5, RAB13, RAB14, RAB18, RAB1A, RAB1B, RAB21, RAB23, RAB27A, RAB29, RAB2B, RAB32, RAB33B, RAB34, RAB35, RAB36, RAB3GAP1, RAB3GAP2, RAB5C, RAB6A, RAB6B, RAB7A, RAB8A, RABEP1, RABGAP1, RABGEF1, RABL3, RABL6, RACK1, RAD23B, RAD50, RADX, RAF1, RAI14, RALBP1, RALGAPA1, RALGAPA2, RAN, RANBP1, RANBP2, RANBP3, RANBP6, RANGAP1, RAP1GDS1, RARS1, RASAL2, RASSF2, RASSF8, RBBP4, RBBP6, RBFA, RBM10, RBM25, RBM26, RBM33, RBM39, RBMX, RBMX2, RCC2, RCN1, RDH14, RDX, REEP4, REEP5, REPS1, RETREG1, REXO4, RFC1, RFC4, RHEB, RHOBTB3, RHOT1, RHOT2, RIC8A, RICTOR, RIMS4, RIOK1, RIPK2, RMDN3, RNASEL, RNF114, RNF20, RNF213, ROCK1, ROCK2, RP9, RPAP2, RPAP3, RPGR, RPL10, RPL10A, RPL11, RPL13, RPL13A, RPL14, RPL17, RPL18, RPL19, RPL21, RPL22, RPL23, RPL23A, RPL24, RPL27, RPL27A, RPL28, RPL29, RPL3, RPL31, RPL32, RPL34, RPL35, RPL35A, RPL36, RPL36A, RPL36AL, RPL37, RPL37A, RPL38, RPL4, RPL5, RPL6, RPL7, RPL7A, RPL8, RPLP0, RPLP2, RPN1, RPN2, RPS10, RPS11, RPS12, RPS13, RPS14, RPS15A, RPS16, RPS17, RPS18, RPS19BP1, RPS2, RPS20, RPS21, RPS23, RPS24, RPS25, RPS26, RPS27, RPS27L, RPS28, RPS29, RPS3, RPS3A, RPS4X, RPS5, RPS6, RPS6KA1, RPS6KA3, RPS7, RPS8, RPS9, RPSA2, RRBP1, RRM2, RRP1, RRP12, RRP1B, RSBN1, RSBN1L, RTCB, RTF2, RTN1, RTN3, RTN4, RUFY1, RUFY2, RUFY3, RUVBL1, RUVBL2, S100A10, S100A11, S100A7, S100A8, S100A9, SAAL1, SACK1D, SAMHD1, SAP30BP, SAR1A, SAR1B, SARS1, SART1, SBF1, SBNO1, SCAF1, SCAMP1, SCARF2, SCD, SCD5, SCRIB, SCYL1, SCYL2, SDAD1, SDCBP, SDF4, SEC16A, SEC22B, SEC23B, SEC23IP, SEC24A, SEC24B, SEC61B, SEC62, SEC63, SELENOS, SEPTIN7, SEPTIN9, SERBP1, SERPINH1, SET, SETX, SF1, SF3A1, SF3B1, SF3B2, SF3B3, SF3B6, SFPQ, SFSWAP, SGO2, SGPL1, SGSM3, SGTA, SH2D4A, SH3BP4, SH3GL1, SH3GLB2, SH3KBP1, SH3PXD2B, SH3RF1, SHB, SHC1, SHISA2, SHTN1, SIRT2, SKA3, SKP1, SLAIN2, SLC12A2, SLC12A4, SLC12A7, SLC16A1, SLC19A1, SLC1A5, SLC25A1, SLC25A11, SLC25A13, SLC25A19, SLC25A22, SLC25A3, SLC25A46, SLC25A5, SLC27A4, SLC2A14, SLC30A1, SLC30A5, SLC30A6, SLC30A9, SLC33A1, SLC38A1, SLC3A2, SLC4A7, SLC6A15, SLC6A8, SLFN11, SLIT2, SLK, SLMAP, SLU7, SLX4, SMAD3, SMAP1, SMAP2, SMARCE1, SMC1A, SMC2, SMC3, SMC4, SMCR8, SMG7, SMIM12, SMNDC1, SNAP23, SNAP29, SNAP47, SNAPC4, SNCA, SND1, SNRNP200, SNRNP70, SNRPD2, SNRPD3, SNRPE, SNW1, SNX1, SNX2, SNX29, SNX3, SNX33, SNX4, SNX5, SNX6, SNX9, SOAT1, SON, SP110, SPAG1, SPAG9, SPART, SPCS1, SPCS2, SPDL1, SPECC1, SPICE1, SPIRE1, SPOUT1, SPTAN1, SPTBN1, SPTLC1, SPTY2D1, SQSTM1, SRC, SREK1IP1, SRP54, SRP68, SRP72, SRP9, SRPK2, SRPRA, SRPRB, SRRM1, SRRM2, SRSF1, SRSF4, SSH3, SSR1, SSR4, SSRP1, ST13, STAM2, STAMBP, STAT1, STAT3, STAU1, STBD1, STEAP3, STEEP1, STIM1, STIP1, STK3, STK38, STMN1, STOM, STRAP, STT3B, STUB1, STX17, STX5, STX7, STXBP3, STXBP4, STXBP5, SUB1, SUGP1, SUGT1, SULF2, SURF6, SWAP70, SYAP1, SYDE1, SYNE2, SYNJ2, SYNJ2BP, SYT11, SYTL2, SYTL4, TAB1, TAB2, TACC1, TACC2, TAF1, TAF2, TAF3, TAF6, TAF7, TAF7L, TAGLN, TAGLN2, TANC1, TANC2, TANGO6, TAOK1, TAOK2, TAPT1, TARDBP, TARS1, TBC1D10A, TBC1D10B, TBC1D15, TBC1D20, TBC1D22B, TBC1D24, TBC1D2B, TBC1D8, TBCB, TBCE, TBK1, TBL2, TBL3, TC2N, TCEA1, TCERG1, TCF25, TCHP, TCOF1, TCP1, TDRKH, TDRP, TECR, TEFM, TENM3, TES, TEX2, TEX264, TFAM, TFCP2, TFIP11, TFRC, TGM3, TGS1, THOC2, TIAM1, TIMM21, TIMM44, TIMM50, TIMMDC1, TIPE1, TIPIN, TIPRL, TJP1, TJP2, TKT, TLN1, TMA16, TMCC1, TMCC3, TMEM109, TMEM135, TMEM87A, TMF1, TMPO, TMSB10, TMX1, TMX4, TNIP1, TNPO1, TNRC6A, TNRC6B, TOM1L1, TOMM20, TOMM70, TOP1, TOP2B, TOR1AIP1, TOR1AIP2, TOX4, TP53, TP53BP2, TPD52, TPD52L2, TPI1, TPM1, TPM3, TPR, TRABD, TRAF2, TRAFD1, TRAP1, TRAPPC10, TRAPPC8, TRAPPC9, TRIM25, TRIM28, TRIM32, TRIM56, TRIO, TRIOBP, TRIP11, TRIP13, TRIR, TRO, TRRAP, TSC2, TSG101, TTC1, TTC14, TTC28, TTC3, TTC31, TTF1, TTF2, TTK, TUB, TUBA1B, TUBB, TUBB2A, TUBB6, TUBGCP2, TUFM, TULP3, TWF1, TWF2, TXLNA, TXNDC5, TXNDC9, TXNL1, TYK2, TYMS, U2AF1, U2SURP, UACA, UBA1, UBA5, UBAC1, UBAP2, UBAP2L, UBE2M, UBE2O, UBE2V1, UBE3A, UBL4A, UBN1, UBTF, UBXN4, UFD1, UFL1, UMPS, UNC45A, UPF1, UPF2, UPF3A, UPF3B, URI1, USO1, USP14, USP15, USP28, USP30, USP47, USP5, USP7, USP9X, UTP14A, UTP20, UTP3, UTRN, VAMP3, VANGL1, VANGL2, VAPA, VAPB, VARS1, VAT1, VBP1, VCL, VCP, VCPIP1, VDAC1, VDAC2, VEZF1, VEZT, VIM, VMA12, VPS13A, VPS13C, VPS13D, VPS33B, VPS45, VPS4A, VTI1B, WARS1, WASF2, WASHC2C, WBP11, WDR11, WDR41, WDR44, WDR45, WDR48, WDR70, WDR77, WFS1, WIPI2, WNK1, WRNIP1, WWOX, XIAP, XPO1, XRCC5, XRCC6, XRN1, YAP1, YARS1, YEATS2, YEATS4, YIF1A, YKT6, YME1L1, YTHDC2, YTHDF2, YTHDF3, YWHAB, YWHAE, YWHAG, YWHAQ, YWHAZ, ZBED5, ZBTB10, ZC3H11A, ZC3H7A, ZC3HAV1, ZCCHC17, ZFP37, ZFP64, ZKSCAN1, ZMYM1, ZNF146, ZNF207, ZNF239, ZNF281, ZNF318, ZNF346, ZNF512, ZNF598, ZNF622, ZNF706, ZNF787, ZNHIT3, ZRANB2, ZYX
